Paper: PMC13734840
Source: Rummagene, which extracts columns of genes from supplementary tables. Genes are given as human symbols even where the study used another organism, and not in the table's order.

Column: mmc1.docx-2-NO
Genes (7): C7, C5, C12orf57, C4A, C2, C6, C9
